Paper: PMC11922842
Source: Rummagene, which extracts columns of genes from supplementary tables. Genes are given as human symbols even where the study used another organism, and not in the table's order.

Column: fcell-13-1533148.nxml-TABLE_1-RNA_m5c_regulator
Genes (6): ALYREF, NOP2, NSUN2, YBX1, NSUN6, NSUN4

Column: fcell-13-1533148.nxml-TABLE_2-RNA_m5c_regulator
Genes (5): NSUN2, YBX1, NOP2, NSUN6, ALYREF
